Paper: PMC8708689
Source: Rummagene, which extracts columns of genes from supplementary tables. Genes are given as human symbols even where the study used another organism, and not in the table's order.

Column: pharmaceutics-13-02109.nxml--Symbol
Caption: as expected among the down-regulated proteins in Posiphen-treated SH-SY5Y cells were APP and αSYN (**Table 1**)  Changes in protein levels of neurotoxic proteins whose mRNAs contain an atypical IRE and control proteins whose mRNAs contain a canonical IRE (FTL, FHL1 and TFRC) in their 5′-UTRs following Posiphen treatment of SH-SY5Y cellsHTTAPPTARDBPSNCASOD1FTLFTH1TFRC
Genes (8): APP, HTT, FTH1, FTL, TARDBP, SOD1, SNCA, TFRC
